Source: Rummagene, which extracts columns of genes from supplementary tables. Genes are given as human symbols even where the study used another organism, and not in the table's order.

Genes (57): ACTL6A ACVR1B ACVR2A ADAM32 ANXA8L1 ATP1B2 BCL2 BLK BTF3 CCNB1 CGA CHD1 CSMD1 DHX8 DNAJA2 DSP EGR3 ERG ERLIN2 EYS FABP4 FGF9 FZD2 GALNT9 GALNTL6 GRK2 HTR3A IL6ST KAT6A KCNB2 KLF5 LRP1B MED13 MEGF8 MIPOL1 MYBL1 NKAIN2 NRG1 OSGIN2 POU5F1B PTEN PTPRD RAVER2 RNLS RYBP SCARB1 SNCA SNTG1 SP3 TBX5 TCF12 TLE5 TMPRSS2 XBP1 ZC3H13 ZFHX3 ZNF292
Column: 41598_2018_30325_MOESM2_ESM.xlsx-SuppTable4-Sig_Cytobands-Unnamed_5
Caption: Supplementary Tables 1-4-5

Genes (57): ACVRL1 ADK ALDH3B2 ARFGEF1 ATP2B2 ATP5ME BCL2 BIN3 CACHD1 CALB1 CCNB1 CCR6 CD5L CD68 CDH7 CDK7 CDKN1B CHEK2 CIRSR CLK2 CNR1 COX4I1 DARS1 DUSP3 ERF ERICH6B F13A1 FABP5 GATA2 GATA4 GJA3 GNA11 GPR27 GPR39 GRAP GRN INTS2 KLLN MALT1 MAP3K1 MMRN1 NDN NDUFB5 NOC4L ORC6 PARP4 PLPBP PSMD7 PXDNL RCBTB2 RND3 SHQ1 STX2 TBX3 TP53 ZBTB16 ZFP36L2
Column: 41598_2018_30325_MOESM2_ESM.xlsx-SuppTable4-Sig_Cytobands-Unnamed_6
Caption: Supplementary Tables 1-4-5

Genes (62): ADARB2 ADCY7 ADGRA2 AFM AMHR2 ANXA5 APOLD1 APRT ARNT ATP12A BRIP1 CAMK2G CBY2 CCAR2 CCSER1 CDH7 CDK7 CHRNB1 CLN5 COPS5 CPB2 CTBP1 CYB5A CYP1B1 DDX4 DDX51 DECR1 EPN2 ETV3 ETV4 FAM167A FANCD2 FDPS FOXP1 GABRR1 GBE1 GDF2 GJB2 GNA15 GPC5 GPR31 GSK3A GSTP1 GTF2H2 HNMT IMPA1 IRF8 ITGA2B KIF5C KLF5 MMP17 NEDD4L OLA1 PIK3CA PLPP1 PPDPFL RBM19 RPN1 RREB1 SNRPN TTC28 VPS35
Column: 41598_2018_30325_MOESM2_ESM.xlsx-SuppTable4-Sig_Cytobands-Unnamed_7
Caption: Supplementary Tables 1-4-5

Genes (61): ACAT1 ACP2 AFP AK1 ALPK2 AMD1 AMFR APC ARHGEF11 ASNS ATP5F1C ATP5MC2 ATP6V1C1 B9D1 BRF2 CCDC74A CCNA2 CTSK DACH1 DDX4 DGKQ EFNB3 EIF4E3 EPAS1 ESD FCAR FECH FGF9 FOXD1 FZD2 GABRR2 GBA1 GDF10 GNG7 GPBP1 HRH1 HSCB KCNMB2 KDSR KIF25 LCT MAP1B MIPEP NBN NDUFV1 ORC4 PAFAH1B3 PLAU PMP2 RAN ROBO1 RRS1 RUVBL1 SCRN3 SHCBP1 SIAH3 SLC4A1 SLITRK5 SSR1 TAF1C UBE3A
Column: 41598_2018_30325_MOESM2_ESM.xlsx-SuppTable4-Sig_Cytobands-Unnamed_8
Caption: Supplementary Tables 1-4-5

Genes (62): ABCA4 ACADSB ACVR1 AFDN ALB AMD1 ANKRD55 APOA1 ARHGAP1 AZGP1 BBS2 CA5A CALML3 CAMK4 CCDC117 CDCA7 CDK9 CIC CLEC18B CLN5 COX6C CTSS EDNRB EIF4A1 EIF4B FABP2 FCRL2 FGFR3 GADD45B GALR1 GFAP GJA3 GPBP1 GTF2H2 HTR1E IL11 IRAK2 ITFG1 KCNMB3 KDSR LTBP1 LY86 MCM6 MLNR NAIP PAG1 PEBP4 PPP1CA PRDM1 RIPK2 ROBO2 SFSWAP SGCG SGK3 SLC5A10 SLITRK6 TNFAIP6 TUBA3D UBTF USP10 VCL ZNF703
Column: 41598_2018_30325_MOESM2_ESM.xlsx-SuppTable4-Sig_Cytobands-Unnamed_9
Caption: Supplementary Tables 1-4-5

Genes (62): ACADM ACTA1 ACVR2A ADAM8 AKR1C4 AMBN ANKRD55 APBB2 APOA4 C8orf58 CALCR CBFA2T3 CBLN1 CCNC CDO1 CELA1 CHRM4 CXCR4 DACH1 DNM1 ECM1 EIF5A FARS2 FCRL5 FGF2 GAK GJB2 GRAPL GRN GRP GTF2F2 HDAC5 HEXB KCNS2 KIAA0513 KIR2DL1 KYNU LMO7 LYPD1 MBP MTX1 NETO2 NFIC NT5E OGG1 OTUD6B PRDM1 PRKN PRR19 PTPRCAP RAB11FIP1 RBP3 SEC61A1 SETD9 SLITRK1 SNURF SNX16 TUBA3C UBC VDAC2 VIT ZNF639
Column: 41598_2018_30325_MOESM2_ESM.xlsx-SuppTable4-Sig_Cytobands-Unnamed_10
Caption: Supplementary Tables 1-4-5

Genes (62): ACTN2 AGL AHSG AMD1 ANXA3 AP3S1 APOC3 ATP2C2 BIN1 BNIP3 CDH15 CDH8 COL10A1 CRY2 EEFSEC ENG ENSA EPHA7 FCRL4 FGF11 GPRIN2 GPT2 IDUA IL2 IL31RA ITGA2B KCNU1 KIR2DL3 KLF6 KRIT1 LMAN1 LMO7 MATN2 MC4R MFN1 MIPEP MUC1 NDST2 NFATC1 NMI NPAP1 NR4A1 NRN1 NXPH2 PCDH9 PIGF PIP4P2 RAD17 RAD9A RHOH RNGTT RPS6KA2 RUNDC3A SACK1G SEC13 SETD9 SGTA TMEM145 TNPO1 ULK1 ZFAND1 ZMYM2
Column: 41598_2018_30325_MOESM2_ESM.xlsx-SuppTable4-Sig_Cytobands-Unnamed_11
Caption: Supplementary Tables 1-4-5

Genes (64): ADAM11 ADGRB1 AGA AKR1B1 AKR1C1 AMY1A APOD ARCN1 AREG CCKAR CD180 CDK6 CES1 CHMP4C COX4I1 CPA6 CTBP2 DDB2 DMXL1 EMC8 FCRL1 FOXO3 FPGS GPATCH8 GPS2 HTR2A IFT88 IGFBP6 IL31RA KIR2DL4 LETM1 MAD2L1 MAGEL2 MC4R MCL1 MIER3 MRPL47 MYLK3 NECAB1 NFATC1 ODF1 PARP1 PCDH9 PIWIL1 PKLR POU4F1 PPM1B PRDM1 PTPN20 RAB6D RIOK1 RND3 RPS6KB2 SERPINB2 SGCG SLC6A1 SMN1 SP9 TBX18 TBXA2R TBXT UBXN4 ZEB2 ZSWIM8
Column: 41598_2018_30325_MOESM2_ESM.xlsx-SuppTable4-Sig_Cytobands-Unnamed_12
Caption: Supplementary Tables 1-4-5

Genes (60): AGT AIP AKR1C2 AMY1B ARF5 ART3 ATM ATP10A BCL6 BUB1 CASP8AP2 CCNC CETP CNGA1 COL1A2 CSPP1 CYBA CYC1 CYP2E1 DNAJB8 EFNA5 EPC2 EXOSC9 EXT2 FCRL3 FRK GLE1 GNB4 GPR6 GSE1 ITGB7 KAT6B KIR2DS4 KPNA3 MAP1B MEOX1 MYL5 NARS1 NCKAP5 NCOR2 PI4KB POLR2A POLR2K PRKCE R3HDM1 SERPINB2 SERPINB5 SLC10A5 SLC25A39 SLC25A4 SLC26A7 SLC38A9 SLC6A11 SMN2 SNRNP48 THBS3 THOP1 WASHC2A ZMYM2 ZMYM5
Column: 41598_2018_30325_MOESM2_ESM.xlsx-SuppTable4-Sig_Cytobands-Unnamed_13
Caption: Supplementary Tables 1-4-5

Genes (59): ABCA4 AMY1C AP3M1 ARF1 ATXN7L3 BDH1 BMP3 CACNB4 CNGB1 CNR1 COTL1 CYP11B1 CYP3A7 DHX15 DOCK1 DPEP1 EIF2AK2 F2 FER FXYD2 FYN FZD10 GATA3 GOLGA2 GRIK2 HDIP1 IFT88 KIR3DL1 KRT1 LCP1 MIER3 MMADHC MPP2 NAIP OPN1SW PDE6B PITPNM1 PSMB4 RNASET2 RPL30 SAP18 SCAMP3 SERPINB2 SERPINB5 SERPINB8 SHBG SYNCRIP SYT15 TAF9 THSD7B TLE2 TMEM64 TRPC3 UCHL3 VCPIP1 VHL ZMAT3 ZNF704 ZNF717
Column: 41598_2018_30325_MOESM2_ESM.xlsx-SuppTable4-Sig_Cytobands-Unnamed_14
Caption: Supplementary Tables 1-4-5

Genes (61): ACADM ACTBL2 ACTC1 AMY2A ATP8B1 BPGM BRPF1 BTC CAGE1 CAPN2 CASP3 CCNT2 CDK2AP2 COL10A1 CPN2 CSNK2A2 CXCR5 CYP11B2 CYP3A4 ECHS1 ENTREP3 ETV3L FABP9 FANCA FOLH1 FRG2C GABRA2 GDI2 GINS2 GJB6 GPR6 HROB HSD17B4 KIR3DL2 KRT2 LCN2 MBD5 MPP3 NSD2 PIK3R1 POU3F2 PREX2 PRSS12 PSMD4 QKI RB1 RIMBP2 S1PR4 SAP18 SCEL SDC2 SERF1A SERPINB10 SERPINB8 SLC35A1 SOX15 SRSF7 TBC1D4 TBL1XR1 ZFAND4 ZRANB3
Column: 41598_2018_30325_MOESM2_ESM.xlsx-SuppTable4-Sig_Cytobands-Unnamed_15
Caption: Supplementary Tables 1-4-5

Genes (59): ADORA3 ALPL AMY2B APBA2 ARHGAP15 C8orf34 CALD1 CAMK1 CARTPT CBL CCNG2 CD82 CLCF1 CRYGS CYLD CYP3A5 DARS1 EEF1D EP400 EPHA7 FABP12 FOXF1 GABRA4 GJB6 GPR26 HCN3 HDAC2 HMG20B IDI1 KCNN2 KRT3 LAIR1 LMX1B LRBA LRMDA LRRC69 LYST NAT1 NMT1 PDE10A PDE5A PIBF1 PNRC1 PREP RFX5 SACS SERPINB10 SERPINB13 SERPINB5 SIX3 SPAG1 SPOPL TBC1D4 TMUB2 TP53 TPT1 ZDHHC7 ZNF141 ZNF488
Column: 41598_2018_30325_MOESM2_ESM.xlsx-SuppTable4-Sig_Cytobands-Unnamed_16
Caption: Supplementary Tables 1-4-5

Genes (57): ADHFE1 AGAP4 AGL B2M BRDT CABP2 CALU CD3D CEP162 CEP43 CHRM3 CLCN3 CYP51A1 DBI DGKG DHX37 FABP7 FOXL1 G6PC3 GABRB1 GLI4 GNAO1 HMX2 IL2RA KLF12 KPNA5 KRT4 LAIR2 LATS2 LRP4 MAN2A1 MEAK7 NAT2 NDST3 ODF2 PIP5K1C PPY QTMAN RAD17 RERE REV3L RORC SACS SCARB2 SERPINB13 SERPINB3 SERPINB8 SLBP SLC3A1 SMN1 SPRY2 STK3 SUCLA2 TNK1 TRIM46 VGLL4 ZNF503
Column: 41598_2018_30325_MOESM2_ESM.xlsx-SuppTable4-Sig_Cytobands-Unnamed_17
Caption: Supplementary Tables 1-4-5

Genes (55): AACS ADRA1A ADRB2 ALX3 ANKRD6 ASB16 BUB1B C1QA CAPZA2 CD3E CDS1 CHCHD1 CLCA1 CPE CRYL1 DIS3 DLG1 DLX1 DLX5 EPHX1 FOXC2 FOXO3 FRMPD2 GABRG1 GML GOT2 IL15RA INPP5A KLF10 KRT5 KRTCAP2 LAMA4 LATS2 LYPD6 MAEA MCC MCMDC2 MDK NDUFA3 PIBF1 PMAIP1 PYY RPL12 S100A10 SEC24D SERPINB10 SERPINB4 SIM1 SLC39A3 SLC8A1 SMN1 SSH3 TATDN2 TNFSF13 WFDC1
Column: 41598_2018_30325_MOESM2_ESM.xlsx-SuppTable4-Sig_Cytobands-Unnamed_18
Caption: Supplementary Tables 1-4-5

Genes (59): ACACB AMPD1 ANTXRL ANXA6 ARPC4 ASAH1 C1QB CABP4 CAPN3 CAV1 CD3G CENPC CNN3 CNOT3 COMTD1 CRYL1 CTSO DLX2 DLX6 EIF4A2 EPRS1 FAM171A2 FRK FZR1 GALNS GPR20 IL17D ITIH2 KIFC3 KLF12 KLHL36 KRT6A LYPD6B MARCKS MGMT MPC1 MRPS27 MYBPC3 MYCBP2 PAM PCGF3 POTEE PUS1 SERPINB13 SERPINB3 SLC4A1 SMN2 SMPD2 SOS1 SPRY1 STXBP1 TNFSF12 TSC22D1 UBE2K UQCRB VPS72 VXN ZNF236 ZNF292
Column: 41598_2018_30325_MOESM2_ESM.xlsx-SuppTable4-Sig_Cytobands-Unnamed_19
Caption: Supplementary Tables 1-4-5

Genes (58): ACADS AMPD2 ANKRD30BL APC ATP6V1B2 BDP1 C1QC CAV2 CHRM5 CNGA1 COL11A1 CORO1B CRISPLD2 CRYAB DCTD DIS3 DRC4 DYNC1I1 DYNC1I2 ESRRG ETV5 FBXL3 FXR2 FYN GPT IL17D ITM2B KRT6B MAN1A1 MAP3K7 MDN1 MKI67 MMP2 MPHOSPH8 NCLN NDUFS3 PEG3 PFKFB3 PGGT1B PGRMC2 PMAIP1 PPP1R42 RBM43 RBPJ SAMD8 SERPINB4 SERPINB7 SPAST SPON2 TADA3 TAF9 TMEM132C TUFT1 UBTF UNC93A WASHC2C YWHAZ ZNF79
Column: 41598_2018_30325_MOESM2_ESM.xlsx-SuppTable4-Sig_Cytobands-Unnamed_20
Caption: Supplementary Tables 1-4-5

Genes (56): ADH1A ALDH2 AMY1A ATG7 ATOX1 BLK CA6 CARNS1 CFTR CHRNA7 CRYZ CSN1S1 CTDP1 DDX6 DPM2 DPP4 EDNRA EFTUD2 FGF12 GABRR1 GALNT2 GNG11 GRINA HSBP1 KCNG4 KRT7 LPAR6 MCCC2 MMP15 MPDU1 MYCBP2 MZT2A NR2E1 OAT ORC3 PCDH17 PCDH7 PFKP PIP5K1A PLK4 PLN POFUT4 PRKCG PSMC3 PSPC1 PTDSS1 SERF1A SERPINB3 SMOC2 SRD5A2 SRP19 TACC3 TMEM132B TNFRSF19 ZNF236 ZNF77
Column: 41598_2018_30325_MOESM2_ESM.xlsx-SuppTable4-Sig_Cytobands-Unnamed_21
Caption: Supplementary Tables 1-4-5

Genes (52): ACAP1 ADH1B ALDH7A1 AMY1B ANXA9 APAF1 BMP1 CACTIN CAPZB CHRM2 CKMT1B CPAP CPLX1 CSN2 CTBS DDO DDX10 DNAAF1 EN1 ENC1 ETFDH FBXL3 FRMD1 GABRR2 GNG4 GNGT1 GP5 HDAC5 HSF1 IRF8 KLHL1 KRT8 MT1A PHYH POLD4 PRDM5 PREP PTPRE PTPRH PTPRJ RALGPS1 RFC1 RIDA SERPINB4 SERPINB7 SLC30A5 SOCS6 ST8SIA4 STRN TNFRSF19 TRIM13 TTLL3
Column: 41598_2018_30325_MOESM2_ESM.xlsx-SuppTable4-Sig_Cytobands-Unnamed_22
Caption: Supplementary Tables 1-4-5

Genes (54): ADAD2 ADH1C AMY1C ARL1 CAMK4 CARTPT CASP9 CELF5 CENPH CPA1 CPQ CSN3 CTH CYB5R4 CYP19A1 DLAT DUSP29 ERCC3 F11 GHRL GJA1 GJC1 GUK1 HRG KCNQ3 KDM6B KRT18 MC1R MT1B NDFIP2 NPTX2 NUDT6 PCDH20 POLR3D PRKCQ RAPSN REEP5 REV3L RNF17 RPL28 RPL9 SELENBP1 SH2D3C SLC26A1 SNX3 TCF4 TMEM132D TMEM134 TNFRSF11A TTLL2 UROS VPS4B XDH XPO4
Column: 41598_2018_30325_MOESM2_ESM.xlsx-SuppTable4-Sig_Cytobands-Unnamed_23
Caption: Supplementary Tables 1-4-5

Genes (55): ACSL1 ADAM12 ADH4 ADRA1B AMY2A ASCL1 ATG12 BNIP3L BORA C1QL1 CAMK2A CD164 CPA2 CTDP1 DBT DCK DPAGT1 DUT FAP FGFRL1 FNDC3A GPR6 H3-3A HES1 HSPA4L KLHL1 KRT81 LY6E MAP4K3 MRPL57 MT1E MVD NSA2 OCM2 PDE10A POP1 PRPF18 PRPF3 PTCD2 ROS1 RPS9 RUNX3 SENP3 SERPINB7 SETD5 SLC15A4 SLC27A4 SOD3 SPI1 TCF24 TLE6 UBE2J1 UNC93B1 XPO4 ZNF516
Column: 41598_2018_30325_MOESM2_ESM.xlsx-SuppTable4-Sig_Cytobands-Unnamed_24
Caption: Supplementary Tables 1-4-5

Genes (55): ACY3 ADH5 ADRB2 AGAP9 AKIRIN2 AKR1C3 AMY2B ATP2A2 BRI3BP CAMLG CHMP1A CHRNA2 CIBAR2 COX7A2L DGKZ DLD DMP1 DPYD DRD2 EMC3 EPB42 FAT1 GAD1 GRIK2 HLX IL1RAP INTU KGD4 KRT82 LY6H MRPL57 MT1F NREP PDK4 PIGG RBM26 RNF19A RUNDC3A SETDB1 SFT2D1 SMN1 SMPD2 SOCS6 SYT5 TDRD3 TEC TNFRSF11A TNFRSF8 TPTE2 TSHZ1 UTF1 WASF1 ZBTB43 ZC3H13 ZNF556
Column: 41598_2018_30325_MOESM2_ESM.xlsx-SuppTable4-Sig_Cytobands-Unnamed_25
Caption: Supplementary Tables 1-4-5

Genes (50): ADH6 ANGPTL2 ANXA6 ATP2B1 BRK1 BUB3 CAST CD226 CDA CDC123 CHST1 CLU CRIPT DIAPH3 DOHH DR1 DSPP EEF1AKMT1 FBN1 FDX1 FGA FHL5 GALNT3 GPATCH8 HDAC2 ITPKB KNG1 KRT83 LRCH1 MARVELD2 MT1G MYOZ2 NR2E1 NUDT8 PACRG PCDH20 PEX1 RFLNA RGS22 RHOC RPL13 SLC26A3 SV2A TLR1 TNNI3 TONSL TXNL1 UVSSA VPS4B WRAP53
Column: 41598_2018_30325_MOESM2_ESM.xlsx-SuppTable4-Sig_Cytobands-Unnamed_26
Caption: Supplementary Tables 1-4-5

Genes (52): ADH7 ANKRD13D API5 ATG5 ATOX1 ATP1A1 BCL7A C8orf44-SGK3 CCNH CDK11B CDK14 CIDEC CIZ1 CLMB CTSB DACT2 EPHA5 FAM53B FGB FGF7 FLNC GCG GLT1D1 HSF2 KCNK1 KCTD12 KRT84 LPP MRPS27 MT1H NUFIP1 OBI1 ONECUT2 PJA2 PLEC PLSCR3 PREPL RARS2 S1PR1 SF3B4 SKA3 SLC37A4 SPG7 TNNT1 TSPYL1 TXK TXNL4A USP53 USP6NL ZNF366 ZNF516 ZNF554
Column: 41598_2018_30325_MOESM2_ESM.xlsx-SuppTable4-Sig_Cytobands-Unnamed_27
Caption: Supplementary Tables 1-4-5

Genes (52): ADGRD1 ADNP2 AGA ALDH7A1 ATP5PB BORA BTG1 C6orf118 CCDC125 CD14 CDC42 DDO DPYSL2 EREG EXTL2 FAM169A FAM25C FEZ2 FGG GABPB1 GLI2 GLRX3 GPR22 GRIK4 KCNK2 KPNA5 KRT85 LARP1B MADD MED4 MELTF MICU2 MTMR14 NLGN2 OPTN PABPC1 PON1 PPIP5K2 PRR20A PTK2 SEMA6C SLC49A3 SLC7A5 SMIM8 SOST TBX10 TSHZ1 UCHL1 VPS4B ZBTB24 ZNF28 ZNF57
Column: 41598_2018_30325_MOESM2_ESM.xlsx-SuppTable4-Sig_Cytobands-Unnamed_28
Caption: Supplementary Tables 1-4-5

Genes (52): ANK2 BBS7 BNIP1 BRDT CD226 CD74 CDK10 CLCN6 CMKLR1 COMMD6 CRELD1 DPYSL4 EGR3 F3 FGF5 FIG4 FRG1 GABRA5 GCNT4 GPD2 GPR37 H2AX KRT86 LAMA2 LBR LYRM2 MALT1 MFSD12 MT1M MTMR11 MUC4 NCR1 NET1 PEX16 PHF11 PON2 PTPN20 RPL8 RRM2B RTTN SLC25A39 SLITRK1 SNX3 SOCS5 SPATA13 TBC1D10C TMEM175 TNFAIP8 TRUB2 UGDH ZBTB4 ZDHHC20
Column: 41598_2018_30325_MOESM2_ESM.xlsx-SuppTable4-Sig_Cytobands-Unnamed_29
Caption: Supplementary Tables 1-4-5

Genes (49): ANKRD50 ANXA8 BDP1 CAMK2A CAPZA1 CD164 CDC25C CLCNKA COX6A1 DMTN FUT9 GAB1 GABRA4 GABRB3 GBP1 GIPC3 GPR152 GPR17 GRM8 HIGD1B HMBS JAGN1 KCNG2 KCTD12 LAMA4 LGALS8 LILRB2 LRPPRC MAPK8IP1 MBTPS1 MLLT11 MTERF3 NAA38 OPA1 PHLPP1 PHOX2B PITRM1 PON3 PRR18 RCBTB1 SLC11A2 SLC25A4 SNX14 ST3GAL1 ST6GALNAC4 TMED7 TUBGCP2 TXNL4A ZDHHC20
Column: 41598_2018_30325_MOESM2_ESM.xlsx-SuppTable4-Sig_Cytobands-Unnamed_30
Caption: Supplementary Tables 1-4-5

Genes (46): ADNP2 ANKRA2 ATXN7L3 C1QTNF9 CAMLG CASQ2 CCN6 CDO1 CEBPZ CELF2 CLCNKB CRY1 DIRAS1 DUX4 EPHX2 GABRB1 GABRG3 GBP2 GK3 GPR39 HSPA8 IFRD1 LILRB1 MARCKS MARK1 METTL14 MT1X NEDD4L NEURL4 NUDT15 PAK2 PCBP2 PRR16 RRAGD SALL3 SLA SLAIN1 SLIT2 TAC1 TAF1C TDRKH TMEM129 TOR2A TP53I11 TRAF3IP2 ZNF706
Column: 41598_2018_30325_MOESM2_ESM.xlsx-SuppTable4-Sig_Cytobands-Unnamed_31
Caption: Supplementary Tables 1-4-5

Genes (50): ABRAXAS2 ANXA3 ANXA8L1 ASCC3 ATG13 BACH2 C1QTNF9B CANX CD2 CDC42EP3 CDH19 CDX1 CELF3 CNR2 COMMD10 COMMD6 CSRP2 EXTL3 GALK2 GBP3 GC GLRB GPALPP1 GRB14 GTF2H2C HROB HSPB2 IL17RC IL21 IMPDH1 LILRB5 MAN1A1 MCCC2 MT2A MTR PCYT1A PFDN5 PHLPP1 SLC2A8 TG TLR6 TMEM88 UBR5 USP10 WASF1 WDR7 ZKSCAN1 ZMYND11 ZNF555 ZNF595
Column: 41598_2018_30325_MOESM2_ESM.xlsx-SuppTable4-Sig_Cytobands-Unnamed_32
Caption: Supplementary Tables 1-4-5

Genes (46): ANXA5 ARHGEF28 ATG5 ATP8A1 AZIN1 C1QTNF9B CCNG1 CD53 CETN3 CKAP5 CORT CYSLTR2 DAO EDRF1 FAM53A FANCD2OS GANC GFI1 GFUS GK2 GPM6A GYPC HTR3A IRF5 LILRB4 MT3 MTERF1 MZT1 NDST4 NID1 NUDT5 PIGN PLN POPDC1 POU6F1 PPP1R2 PTK2B SAT2 SERF1B SIX2 SMIM24 ST6GALNAC6 TIMM21 TMUB2 VPS45 VPS9D1
Column: 41598_2018_30325_MOESM2_ESM.xlsx-SuppTable4-Sig_Cytobands-Unnamed_33
Caption: Supplementary Tables 1-4-5

Genes (43): ART3 CD14 CD58 CDH20 CHD1 COQ4 DCAKD DCN DDOST FDFT1 GATM GCLM GIN1 GNRHR GRIA2 GTF2H2C_2 HNMT IL10RA IL17RE KCND2 KIAA0513 LAPTM4B LILRA1 MASP1 NDNF NR1H3 NVL POGZ POLR2C POU3F2 RARG RHOQ RTTN SEC63 SLC30A5 SLC30A9 SPACA1 SPRYD7 TMX3 WDR37 ZBTB24 ZNF7 ZNF721
Column: 41598_2018_30325_MOESM2_ESM.xlsx-SuppTable4-Sig_Cytobands-Unnamed_34
Caption: Supplementary Tables 1-4-5

Genes (48): AP3S1 ATOH1 CD74 CDH19 CDK19 CELF1 CENPH CERCAM CHI3L2 CPNE9 CXCL1 CYB5D1 DBF4B DFFA EPYC FAM25G FAT4 FGL1 FIG4 GCHFR GJA10 GNG5 GUCY1A1 HAAO IL18 IL1A KCNG2 LAMB1 LILRB3 NIPAL2 PIEZO1 PREP PRR20B PSEN2 RBL2 RFC4 RNASEH2B RPRD2 SCN8A SEPHS1 SLC34A2 TEKTIP1 TFPI2 TRIM36 VENTX ZNF16 ZNF407 ZNF718
Column: 41598_2018_30325_MOESM2_ESM.xlsx-SuppTable4-Sig_Cytobands-Unnamed_35
Caption: Supplementary Tables 1-4-5

Genes (45): ATP2C2 BAALC BMP3 CA14 CDC25C CLCA1 CNDP2 CORIN COX7C CUZD1 CXCL2 DFFB DNAH2 DTX1 FAM25G FEM1C GATA4 GTF2B GUCY1B1 IL1B KIN LEP LILRA3 MCAM MRAP2 MZT1 NIBAN2 NUP160 PDIA3 PKIB PRKD3 PRR20C PSCA PTCD2 RAB4A RAX RUBCNL SALL1 SALL3 SP1 TMEM101 TNIP3 TRAF3IP2 TRRAP UFL1
Column: 41598_2018_30325_MOESM2_ESM.xlsx-SuppTable4-Sig_Cytobands-Unnamed_36
Caption: Supplementary Tables 1-4-5

Genes (46): BBLN BMPR1B CALY CCDC102B CCL17 CCN1 CDADC1 CDH20 CDX1 CNN3 CSF1R CXCL3 DIP2C DNAJB9 DUSP6 DVL1 EMC8 FNBP4 FZD1 G6PC3 GFRA2 GRHL2 GYPA HDC IL1RN JADE1 KCTD11 KMT2A LILRA2 LY6D PNISR POPDC1 PRR20D PTPRK PTTG2 RASGRP3 RIPPLY2 RNF212 RPL35A RPUSD3 RYR2 SEMA6A ST8SIA3 TARBP2 TMOD4 UTP15
Column: 41598_2018_30325_MOESM2_ESM.xlsx-SuppTable4-Sig_Cytobands-Unnamed_37
Caption: Supplementary Tables 1-4-5

Genes (45): ABHD18 ASB16 BUD31 CAB39L CAMK2D CCL22 CDH19 CERS2 CHST15 CLTB COL11A1 CSF2 E2F2 ELK3 EPB41L4A FBXL4 GFM2 GNRH1 GRSF1 GYPB INHBB JRK LARP4B MEST MSH4 MTCH2 NCAM1 OCLN ONECUT1 PM20D2 PPARGC1A PRR20E PRRT3 PTGES2 QPCT RBFA REV3L SEC63 SPEM2 SRP9 TFCP2 TRA2B TUBB3 U2AF2 ZCCHC2
Column: 41598_2018_30325_MOESM2_ESM.xlsx-SuppTable4-Sig_Cytobands-Unnamed_38
Caption: Supplementary Tables 1-4-5

Genes (43): APH1A CASP3 CDK19 COG3 CRYZ CSF1R CSNK1A1 CX3CL1 DGAT1 ECE1 FBXL17 GTPBP4 GYPE HAL HNRNPD ITGA6 ITPKA KGD4 LIAS LOXL2 LSM12 MAP3K12 MET NCALD NNMT PACSIN3 PPP6R1 PRDM7 PRKACB ROS1 SESN1 SGCE SLC25A31 SLC66A2 SRSF12 ST6GAL1 TIMM21 TMEM256 TSLIG3A URM1 ZNF532 ZNF732 ZRANB1
Column: 41598_2018_30325_MOESM2_ESM.xlsx-SuppTable4-Sig_Cytobands-Unnamed_39
Caption: Supplementary Tables 1-4-5

Genes (43): AAAS ATP5MF CASP6 CCDC43 CFAP206 CFAP46 CSF1 CSF2 CSNK1G3 EML4 FCHO2 GARNL3 GPAA1 HMGB2 HPD HSD17B12 ITGB6 IVD LHFPL4 LILRA4 LIMCH1 LPL MEGF6 MKLN1 NETO1 NPAT OSTM1 PKN2 PLEKHO1 QRFPR RELCH SETDB2 SIM1 SLC6A2 SST TARBP1 TCF25 TMEM102 TMX3 TSPYL4 TSPYL5 UPF2 YTHDC2
Column: 41598_2018_30325_MOESM2_ESM.xlsx-SuppTable4-Sig_Cytobands-Unnamed_40
Caption: Supplementary Tables 1-4-5

Genes (42): ARPC1B BLTP1 C6orf163 CALML5 CCN4 CCNA2 CD300LG CSNK1A1 CTBS CTNNA1 DCUN1D4 DHX32 EBPL EHD3 EPHA2 HPGD HTN1 IGF1 KCNJ3 LTK MSR1 MTDH MVB12B NDUFA5 NDUFAF4 NUDT12 OAZ3 PAFAH1B2 PARD6G PHF21A PTGER3 SERPINB12 SLC12A3 SMPD2 SOAT2 TBCE TFRC TMEM171 TMEM95 ZCCHC14 ZCCHC2 ZIM2
Column: 41598_2018_30325_MOESM2_ESM.xlsx-SuppTable4-Sig_Cytobands-Unnamed_41
Caption: Supplementary Tables 1-4-5

Genes (42): ADGRG1 AKAP9 ANKRD16 ARL11 ASF1A CCNG2 CNDP1 CNOT4 CSNK1G3 CTH DMXL1 ENO1 FOXH1 GJB7 GSE1 HSPBP1 HTN3 KCNC2 KIF18B KIF5C LRSAM1 MAP1A MAP3K7 MEMO1 MRPS21 MSRA MTRES1 NPFF OSR2 POU2AF1 PPP2R2D PTGFR SCLT1 SERPINB11 SLC35C1 SPEM1 TBC1D1 TGFB2 TMEM174 TP63 TSSK1B ZNF407
Column: 41598_2018_30325_MOESM2_ESM.xlsx-SuppTable4-Sig_Cytobands-Unnamed_42
Caption: Supplementary Tables 1-4-5

Genes (40): ABCD3 ADAMTSL4 AMBRA1 BCCIP C4orf33 CDC40 CLDN1 CNDP2 COTL1 CRIM1 DBT DIAPH1 EPHA8 IBSP ING2 KRT75 LCT LEFTY2 LTA4H MARVELD2 MEIS2 NAGS NEFM NKX2-5 NR2E1 NRCAM NUP93 PPP2R1B PRPF31 RECQL4 SCARB2 SEC11C SEL1L3 SERPINB12 SESN1 SLC25A13 SLC25A25 TASOR2 TNFSF12-TNFSF13 TSLP
Column: 41598_2018_30325_MOESM2_ESM.xlsx-SuppTable4-Sig_Cytobands-Unnamed_43
Caption: Supplementary Tables 1-4-5

Genes (42): ANKRD46 BET1 C1orf56 CFAP97D1 COQ3 CTNNA1 DPYSL3 DSEL DYNC2LI1 EPHB2 GADD45A HERPUD1 IGFBP7 IRF2 KBTBD4 LACC1 LHPP LRBA LRP2 LRRC14 LUM MACIR MAP3K13 MFAP1 MLYCD NEFL NRF1 OSTM1 PDS5A PTRH1 PTS RABGGTB RELCH SEC61A2 SERPINB11 SLC35G6 SLC4A8 SMIM43 TLR5 TPD52L1 UBE2S ZNF366
Column: 41598_2018_30325_MOESM2_ESM.xlsx-SuppTable4-Sig_Cytobands-Unnamed_44
Caption: Supplementary Tables 1-4-5

Genes (41): AADAC ADAD1 ADIPOQ ALPK2 ARPC1A ARPC4-TTLL3 CCDC102B CCDC125 CDS1 CPNE7 DBN1 DPYD DSE DSEL ESPL1 FAM171A2 GOLPH3L GPR137B HEATR5B IKZF5 IRX5 JCHAIN KITLG KLKB1 LY75 MCM10 MTOR NECTIN1 NKX3-1 ORC5 PIP5KL1 SLC25A46 SLC26A2 SOBP TFPT TRPM1 TSPYL1 TTC17 VPS13B ZCCHC4 ZNF623
Column: 41598_2018_30325_MOESM2_ESM.xlsx-SuppTable4-Sig_Cytobands-Unnamed_45
Caption: Supplementary Tables 1-4-5

Genes (40): ACAA1 ANAPC4 C10orf88 CCBE1 CCDC106 CLGN CPSF4 CXCL8 DAZAP2 DHTKD1 DIPK1C DMXL1 DR1 FTMT FUCA1 HBEGF IL17C KATNB1 MAST4 MCM6 MEIOC MINDY1 MSI1 MYO5A NDRG1 PAX4 PCM1 PRDM11 QRSL1 RBFA RDX RPL5 RUBCN SMAD1 SNX31 SRBD1 TP53BP2 TRAM1L1 TTC16 TUBE1
Column: 41598_2018_30325_MOESM2_ESM.xlsx-SuppTable4-Sig_Cytobands-Unnamed_46
Caption: Supplementary Tables 1-4-5

Genes (39): ACP3 AFG2A ANKRD11 ATF7 CBLN2 CCDC122 CDC42SE1 CENPE CXCL10 DDO DIAPH1 EFNA5 EPN1 ERICH5 FRMD4A GABRD KHDRBS3 KLHL5 LRRC27 MGAT5 MTRES1 MVK NAIF1 NDUFAF7 NEDD4 NR3C2 NUDT21 PDAP1 PDGFRL PDSS2 RNF152 RPS25 S1PR1 SLC26A4 SLC66A2 SYT13 TGFBR3 TNK2 TSNAX
Column: 41598_2018_30325_MOESM2_ESM.xlsx-SuppTable4-Sig_Cytobands-Unnamed_47
Caption: Supplementary Tables 1-4-5

Genes (39): ACTL6A ADGRA1 BBS12 CDC40 CELSR2 CFAP157 CLCN3 CNOT1 DNAAF19 DOCK2 EGR1 ERICH6B FBXO15 FBXO43 GALE GALNT6 HACE1 IGF2BP2 KDR LMTK2 LRRC4C MTNR1A MYBPC1 MYO7B NETO1 OCA2 OSGIN1 OTUD7B PIK3CG PNOC PTP4A3 SC5D SEPSECS SLCO6A1 SNX3 TTC27 USH2A VCAM1 ZNF580
Column: 41598_2018_30325_MOESM2_ESM.xlsx-SuppTable4-Sig_Cytobands-Unnamed_48
Caption: Supplementary Tables 1-4-5

Genes (40): ACVR2B ALX4 BEND3 BOD1L2 CAMK1D CBY2 CGN CLDN16 CPE DOK6 DPYSL3 ETF1 EVI5 EXTL2 GDF6 GINS2 GNB1 GP6 KIT KLF3 MYF5 NEB NEK1 NKX6-2 PARD6G PEG10 PLCB2 PODXL PPP2R2A PUF60 RNGTT RWDD1 SCN2B SLC30A6 STARD4 SWI5 SYNPO2 TNS2 WNT9A ZNF423
Column: 41598_2018_30325_MOESM2_ESM.xlsx-SuppTable4-Sig_Cytobands-Unnamed_49
Caption: Supplementary Tables 1-4-5

Genes (38): ACY1 BIRC6 CD164 CDC7 CNDP1 CSTPP1 CTSO CXCL9 DENND3 DLEU7 DRD1 F3 FAT2 GTF2H2C H3-4 HMSD KNDC1 MAPK6 MFSD8 MYF6 NCBP2 NPHP1 NPY1R PPP1R3A PPP3CC PRDM13 RBM47 RPGRIP1L SCN4B SFMBT2 SOBP TMT1A TRAPPC2L WDR36 ZBTB48 ZKSCAN5 ZNF581 ZNF687
Column: 41598_2018_30325_MOESM2_ESM.xlsx-SuppTable4-Sig_Cytobands-Unnamed_50
Caption: Supplementary Tables 1-4-5

Genes (37): ACAP2 ADCY5 AFF1 ARL2BP BCAR3 BRI3 CCDC112 CCN6 DCTD ECHDC3 EEIG1 FBN2 GBP1 GNPAT HMGCL LETMD1 MTA3 MTG1 MYL2 NECAB2 NPY2R NR4A2 OCIAD1 POPDC3 PPP1R12C PRKAR2B PRUNE1 PTGR3 QRSL1 RAB27A SDHD SERF1B SERPINB12 SFTPC SLC26A2 ZC3H3 ZNF408
Column: 41598_2018_30325_MOESM2_ESM.xlsx-SuppTable4-Sig_Cytobands-Unnamed_51
Caption: Supplementary Tables 1-4-5

Genes (38): ADPRH AGBL2 ARC ASB13 CDC42BPA COMMD8 CPLX4 DCP2 DMP1 EPS8L1 FANK1 FER GBP2 GTF2H2C_2 HBEGF HSPG2 KLHDC4 KRT76 LMO4 MICAL1 MRPL9 MUC7 NLRC4 NPY5R ORC4 PDSS2 PPP1R12A RAD51 RELN SERPINB11 SLC25A30 SLC7A2 SMIM21 SORL1 TECPR1 UBXN7 WASF1 ZBTB34
Column: 41598_2018_30325_MOESM2_ESM.xlsx-SuppTable4-Sig_Cytobands-Unnamed_52
Caption: Supplementary Tables 1-4-5

Genes (36): AGTR1 ARFGAP2 ARLN BOP1 CDC14A CSAD DEF8 DEGS1 DSEL DSPP DUSP1 FETUB FGF1 FHL5 GATB GBP3 GOPC HTR1D LVRN MANEA NAP1L1 NKX6-1 PDK1 PTCD1 PTN RYR3 SCNM1 SIAH3 SLC18A1 SYCE1 TAGLN THADA TMEM33 TOX3 TUBAL3 ZNF444
Column: 41598_2018_30325_MOESM2_ESM.xlsx-SuppTable4-Sig_Cytobands-Unnamed_53
Caption: Supplementary Tables 1-4-5

Genes (36): ACCS AHSG ASB4 ATG5 ATL2 BANP BIN2 CFAP263 DIPK1C DNAJB11 DTWD2 EBF1 EDNRA GDF9 GFI1 GPR63 HACE1 HMSD HTR6 ITIH5 KCNRG LGI2 NFYB PDGFRA PLRG1 POLR2D PRAP1 PTPRZ1 RTCA SCG5 SCRIB STC1 TAF1A TECTA TIPE2 ZNF331
Column: 41598_2018_30325_MOESM2_ESM.xlsx-SuppTable4-Sig_Cytobands-Unnamed_54
Caption: Supplementary Tables 1-4-5

Genes (35): ABCG5 AKR1E2 ALAS1 ANKIB1 ARMC2 BEND3 C1orf54 CBLN2 CFAP20 DNAAF11 EGF EGR1 FAM170A FPGT FZD3 GCLM GFRA3 GGPS1 ID3 KCTD4 KIAA0408 NLRP2 NOS1 PF4 PGM2 PIGX POU4F2 PROC PRR13 SLC12A1 SLC13A1 THY1 TSPAN18 ZDHHC7 ZNF511
Column: 41598_2018_30325_MOESM2_ESM.xlsx-SuppTable4-Sig_Cytobands-Unnamed_55
Caption: Supplementary Tables 1-4-5

Genes (36): ABCG8 ALCAM BRD7 C10orf90 CCDC3 CREB3L1 EIF4E ETF1 FAM174A FBXL6 FBXO15 FUBP1 GLRA1 GNAI3 JPH3 NTS OCLN PF4V1 PGCKA1 POPDC3 PPID PTPN4 RPF2 SAMD9 SERP2 SMAGP SMO SORD TARS2 TBCCD1 TMEM63A TNFRSF9 TUSC3 UPK2 ZBTB24 ZNF415
Column: 41598_2018_30325_MOESM2_ESM.xlsx-SuppTable4-Sig_Cytobands-Unnamed_56
Caption: Supplementary Tables 1-4-5

Genes (35): ABCE1 AMT ATP9B BCL10 CALCOCO1 DOK6 ELF2 F12 FAM24A FIG4 GALNT14 GLRX GNAT2 MCHR2 MEAK7 MFAP2 MICAL1 NAT14 OAS1 OPLAH P3H2 PKD2 PLLP PPP1R9A RALB SLC39A13 SLCO4C1 SNX27 SPAM1 SPINT1 TAF3 TBC1D19 TNKS TOMM20 ZBTB16
Column: 41598_2018_30325_MOESM2_ESM.xlsx-SuppTable4-Sig_Cytobands-Unnamed_57
Caption: Supplementary Tables 1-4-5

Genes (33): ADAM7 AGO2 AKR1D1 ANP32E APEH C1QTNF4 CAMKMT CASP8AP2 CUL5 ENPEP FABP6 FAM184A FAXC FBH1 GM2A GNG5 LSG1 MTHFR MYG1 OAS2 PI4K2B POLR2B PSTK RBMS1 RNF152 RPS3A SRP14 SRSF11 TICAM2 TTYH1 URB2 VPS50 WFDC1
Column: 41598_2018_30325_MOESM2_ESM.xlsx-SuppTable4-Sig_Cytobands-Unnamed_58
Caption: Supplementary Tables 1-4-5

Genes (32): APOD ARMC2 ATG101 BAIAP2L1 BPNT1 CHRNA9 COMMD5 ETFDH FAT2 GEMIN6 GPX3 GSTM1 HORMAD1 LPCAT2 MMP21 MSMO1 MTHFSD NBL1 OAS3 PLAAT1 PPEF2 PTPMT1 RBM17 RTN4IP1 SCN1A SRPK2 TCF12 TMEM232 TNFRSF10D TRDN ZNF471 ZPR1
Column: 41598_2018_30325_MOESM2_ESM.xlsx-SuppTable4-Sig_Cytobands-Unnamed_59
Caption: Supplementary Tables 1-4-5

Genes (32): ARF4 CPSF1 CSRNP2 DBNDD1 F11 FBN2 FUT9 GSTM2 HEATR3 IDI2 LEFTY1 N4BP2 NPPA NR3C1 OR4X2 P2RX4 PPAT PTGR3 RPF2 SCN2A SDHAF3 SENP2 SFRP2 SYPL1 THBS1 THEM4 THUMPD2 TNFRSF10C USP2 USP29 USP45 ZRANB2
Column: 41598_2018_30325_MOESM2_ESM.xlsx-SuppTable4-Sig_Cytobands-Unnamed_60
Caption: Supplementary Tables 1-4-5

Genes (33): ARHGAP29 ATP10D CLRN3 FABP2 FGF1 GABPB2 GSTM3 HARS1 HSBP1L1 KLHL36 NPPB OR4B1 P2RX7 PCSK7 PPBP RHOA RTN4IP1 RTP4 SCN3A SLC22A16 SLC38A7 SMIM21 SMURF1 SPRYD3 TBXAS1 TDO2 TJP1 TNFRSF10B TRAF3IP2 UCN3 YIPF4 ZFTRAF1 ZNF71
Column: 41598_2018_30325_MOESM2_ESM.xlsx-SuppTable4-Sig_Cytobands-Unnamed_61
Caption: Supplementary Tables 1-4-5

Genes (30): ACSL1 ATP13A3 ATP1B3 CACNG8 CAPN9 CIART CPXM2 DPY30 FAM135B FBXO31 FGFR4 GATAD1 GSTM4 HINT1 HTR3B LARGE2 NWD2 OGFOD1 PAX7 PEBP1 PRKG2 SCN7A SLC22A16 SLC60A2 SLC61A1 SMPDL3A TLL1 TNFRSF10A TP53BP1 UBE2H
Column: 41598_2018_30325_MOESM2_ESM.xlsx-SuppTable4-Sig_Cytobands-Unnamed_62
Caption: Supplementary Tables 1-4-5

Genes (31): ATP2B2 ATP6V1E2 BNIPL C18orf63 CACNG7 CDT1 CLCA2 CYP3A43 DOK4 DUSP10 FAT1 FGF17 FOXI1 GSTM5 GTF3C6 HMSD HSD17B4 KRT71 MAPK10 PAH PEX10 PHF20L1 PIGZ PNRC1 SCN9A SLAIN2 SLC60A2 TLR2 TYRO3 WNT2 ZW10
Column: 41598_2018_30325_MOESM2_ESM.xlsx-SuppTable4-Sig_Cytobands-Unnamed_63
Caption: Supplementary Tables 1-4-5

Genes (32): ASCC3 ATP6V1A CACNG6 CASD1 COG2 COQ9 DHX57 DOK2 DRC9 FGA FLT4 FREY1 GTF2B GTF3C6 HS2ST1 HSPA4 KLHL32 MAP1LC3B PAWR PEX14 PTPN13 PWWP2B RIIAD1 SCTR SLC30A4 SP7 ST7 STIM2 TLR3 UBE4A UCMA VPS28
Column: 41598_2018_30325_MOESM2_ESM.xlsx-SuppTable4-Sig_Cytobands-Unnamed_64
Caption: Supplementary Tables 1-4-5

Genes (32): ALKBH3 ATP13A4 ATR BEND7 C2CD2L CDK17 CIAPIN1 EIF3J FGB GABRA1 HGH1 HSDL1 HSPA9 IGSF3 KRT74 MTMR7 NUS1 PAOX PGD PKDCC PLPPR4 POPDC1 RBM34 REST SLC16A10 SLC20A1 THEM5 TRIM24 VEGFC WDR19 ZNF655 ZNF667
Column: 41598_2018_30325_MOESM2_ESM.xlsx-SuppTable4-Sig_Cytobands-Unnamed_65
Caption: Supplementary Tables 1-4-5

Genes (31): ATP9B BCHE CAPN13 CCN1 CRISPLD2 CXCL6 FAM24B FBXO28 FGF2 FYTTD1 GABRA6 GBA3 GLRA3 JMJD7-PLA2G4B KCNK9 KRT72 LINGO4 MFHAS1 NDST1 OR2AE1 PIGK PIK3CD RBM7 SEC63 SLC16A10 SLC25A3 SSB TMED7-TICAM2 TSEN34 WASL ZNF319
Column: 41598_2018_30325_MOESM2_ESM.xlsx-SuppTable4-Sig_Cytobands-Unnamed_66
Caption: Supplementary Tables 1-4-5

Genes (29): ABCB10 ANKRD6 BCL6 CXCL11 DGKI EBF3 ENTPD4 FGF5 GABRB2 GUF1 HNRNPLL HTR4 IFI44 IL12RB2 KRT80 LYSMD1 MBOAT7 MPZL2 NOD2 OR4C3 PLA2G1B PLA2G2A PROSER2 RBM48 SMARCA5 SNAP23 SPIRE2 THEM6 TNFAIP6
Column: 41598_2018_30325_MOESM2_ESM.xlsx-SuppTable4-Sig_Cytobands-Unnamed_67
Caption: Supplementary Tables 1-4-5

Genes (28): AK9 ATP6V1F BDH1 CDK19 CHRAC1 CXCL5 FGG GABRG2 HERC2 HYOU1 IFI44L IK KCNA2 LRCH3 OR4S1 PHYHIP PLA2G5 PLEKHH2 PMCH RAB3GAP2 SORBS2 TAMALIN TCERG1L TENT4B TSN ZNF394 ZNF469 ZSCAN5A
Column: 41598_2018_30325_MOESM2_ESM.xlsx-SuppTable4-Sig_Cytobands-Unnamed_68
Caption: Supplementary Tables 1-4-5

Genes (26): AFG1L AK9 AKTIP ATP5MG CEP19 DNAJB4 DOCK4 EXOSC4 FOXL2 FRG1 FUOM GABRP GALM IL3 KCNA3 KRT78 LENG1 MDN1 NSUN7 PAX8 PLOD1 PPP1CC SAP30 SGCB SORBS3 USP8
Column: 41598_2018_30325_MOESM2_ESM.xlsx-SuppTable4-Sig_Cytobands-Unnamed_69
Caption: Supplementary Tables 1-4-5

Genes (29): BTD C2CD4D EXOSC10 GAB1 GDF9 GINS3 GLMN HARBI1 HSBP1L1 IL4 INPP4B JAKMIP3 KCNA10 LMLN LY6K MALL MMS22L NAMPT NPM2 NT5DC1 PRKAB1 SLC28A2 SPINK2 TAF5L TMEM156 TMEM178A TREH TSPYL4 ZNF276
Column: 41598_2018_30325_MOESM2_ESM.xlsx-SuppTable4-Sig_Cytobands-Unnamed_70
Caption: Supplementary Tables 1-4-5

Genes (25): AASS AKR1C8 CALHM4 CCPG1 CEP164 CWH43 CXCR4 DLC1 GFRA3 GK2 IL5 KCNC4 KCNG4 LILRA6 NDRG4 PRKCZ PSMD9 SCML4 SLC39A4 SPP1 STK32C TMEM41A TRIM4 UFL1 ZNF740
Column: 41598_2018_30325_MOESM2_ESM.xlsx-SuppTable4-Sig_Cytobands-Unnamed_71
Caption: Supplementary Tables 1-4-5

Genes (31): BHLHA15 C11orf96 C18orf63 CACNA1D CEP57L1 CLCA4 COPS2 DISC1 EXPH5 FAM3C FTO GK3 GLRA1 HEY2 IL9 ISOC2 KCND3 KCNIP4 LRAT PKP4 PNMA2 PTPN11 RAP1GAP RMDN2 RNF166 SLURP1 SRP72 TMEM44 TNFAIP8L2-SCNM1 TUBB8 ZUP1
Column: 41598_2018_30325_MOESM2_ESM.xlsx-SuppTable4-Sig_Cytobands-Unnamed_72
Caption: Supplementary Tables 1-4-5

Genes (28): ACCSL ADAM28 CNIH4 COG5 DNAAF1 FAM162B GLRB GM2A HAND2 HAT1 HMX3 IL13 IRX6 MOV10 MTF2 OXER1 PHLDB1 PPIL6 PXN RHCE SAMD9L SLC25A20 SLC45A4 STATH TGM5 TLR10 TM4SF19 ZNF665
Column: 41598_2018_30325_MOESM2_ESM.xlsx-SuppTable4-Sig_Cytobands-Unnamed_73
Caption: Supplementary Tables 1-4-5

Paper: PMC6110738 (part 1 of 3)
